Source: Rummagene, which extracts columns of genes from supplementary tables. Genes are given as human symbols even where the study used another organism, and not in the table's order.

Genes (2218): MAPKAPK3, AMBRA1, TBCB, DENND5A, JMY, DTWD1, RPLP2, PKP4, PIK3R6, KCNK3, RPL30, SRSF9, NDE1, EDC4, OXSR1, PDS5B, PROSER2, WASHC4, MBD2, EBNA1BP2, KIAA1143, WFS1, ARHGAP12, HTATSF1, PRMT6, CTTNBP2NL, PDE3B, MLLT1, MSN, GPATCH2, BRD1, PLEKHF2, PAICS, UCKL1, TSC22D4, GPATCH4, EIF5, CENPB, PPP1R12C, CCDC12, SMARCA2, AGAP1, PPIL2, KSR2, MTF2, RBM3, CCDC97, YTHDF2, CABLES2, GMIP, POLE4, SCIMP, ZNF37A, THOC6, BCL2L13, PLCE1, CDC26, GYPC, MDN1, BCL9L, EHMT1, DDX21, MAGI1, VPS4B, CCDC9B, CCNL2, ETV6, FNIP1, HNRNPK, F11R, NUP50, HNRNPA2B1, SNUPN, NCDN, UNK, ROCK1, AMMECR1L, FKBP15, FCHO1, SWT1, AGO2, PACS2, ARHGAP5, ZBTB14, KSR1, ACTR10, FMNL1, AGFG1, SH3GL1, WDR44, MPZL3, PPFIBP1, STAT3, SYNRG, DPYSL2, TTBK2, ZMYM4, LPXN, NRDC, PHRF1, MBD1, HMGN4, NOP56, ATP13A1, TCF20, ZMYND8, CHD8, NIPBL, NUP107, SLC44A3, XRN1, NCBP3, NARF, CCM2, ARHGAP27, CTTN, FOXO3, CORO7, CMTR1, ARHGEF17, BAZ1A, TELO2, RIOK2, PTPN14, CEP192, CFL1, RNPS1, U2AF2, ZNF629, DLG5, DCAF5, EIF4H, ZNF740, CRKL, KLC1, CCDC61, DENND1A, FAM53C, MKNK2, ZC3H14, CUX1, NCAPH2, VAV1, ELF1, GAK, UHRF1, ZBTB3, PNN, VAMP8, TAF15, MDH1, N4BP2, EFHD2, LRCH4, MATK, WBP1L, XAB2, PLIN2, IQGAP1, BRD9, TP53I11, GNG7, FUNDC2, EHMT2, SPECC1, ELF4, AFF4, SRF, RHBDF2, PNPLA7, ZZEF1, BRAP, OSBPL11, BID, CLASP2, PKN2, STIM1, AKAP11, CACTIN, EIF3D, TCEA1, ZNF655, UGP2, CHD4, NUP88, ITSN2, MDC1, DHX16, CLINT1, WAC, HGH1, OGT, BRD3, KIDINS220, ITGA5, SMCR8, HNRNPH1, BRPF1, POLR2A, STT3B, RNF169, TCEAL4, APEH, PHC3, FRMD8, ARHGEF2, FXR2, CDAN1, SMAP2, NDRG3, TCF25, PGK1, AKT1, RAB6A, COIL, CCDC6, UBXN7, CCNT2, LRRC41, HOMER3, WWC3, TNPO1, RALGAPA2, MICAL1, KDM6B, BNIP2, PPP2R5A, SRSF2, ABLIM1, MIIP, EPB41L1, C1orf35, CAMK2G, G3BP1, METTL16, PBDC1, MGMT, SGTB, CREBBP, DEF6, CIRSR, MCOLN1, OSTF1, PELO, RB1, SAMSN1, MAP7D1, PIK3CD, CLEC14A, RIOK1, NCF4, MGRN1, BCL7A, RSBN1L, ATXN2L, LSP1, ZMYM3, HNRNPUL1, PITPNM2, AP3D1, SCML2, RAP1GAP2, TRPM7, PNISR, WAPL, CLIC1, C2CD3, CD2BP2, JPT1, RAPGEF6, ATXN1, MADD, POLR1D, TBC1D25, SPAG9, REEP3, MRGBP, USP1, ATP13A3, ZNF644, NAA30, IRS2, GTF3C4, MEX3C, SLC12A7, RFTN1, SLC4A1AP, KDM5A, HSPD1, ZC3H12D, SPTAN1, AKT1S1, STARD7, C8orf33, MIEF1, PCM1, ZNF609, ENAH, AHCTF1, CCDC86, NR2C2, RBM34, IFI16, ZBTB1, ITGB1, EIF3A, PHF11, SETD1A, NRBP1, SP100, ZBED4, GTF2F2, SHC1, GAPVD1, CTPS1, AMOT, NEDD4L, KIAA0930, EXOC1, DR1, FAM193A, WWP2, BACH1, DCP1A, TP53BP1, IL16, FAM117B, CNBP, DDI2, POC5, POP1, SIK2, SNX17, HIVEP2, DUSP22, MKI67, CD79B, ARHGAP45, CSNK1G3, PALD1, CEP41, NAA10, PRICKLE1, SEC13, SSH2, ATF7IP, RUNX1, SIPA1L3, PER1, SSRP1, CLNS1A, CAST, MCRS1, FCHO2, CTDP1, KCNAB2, KLC4, PAXBP1, NFATC2, NUMA1, BPTF, MAGI3, TOP1, KAT7, AHDC1, UPF1, TOR4A, LMO7, DOCK11, ING5, CEP131, PPP4R2, DOK1, WIPI2, NF1, ZNRF2, EP300, ARL6IP4, UTP3, NELFE, PACRGL, TFPT, ANAPC1, RANBP3, NCOA7, TADA3, BLTP1, TTC7A, ZFYVE19, AGTPBP1, VIM, CDKN1A, INTS3, DPM1, RPS6KA2, DCAF6, HLA-A, ZFP36L1, DDX10, PEA15, CNN2, FEN1, PPP1R12A, SART1, MCM2, NAB2, IRF2BP2, TJAP1, NOP58, RCSD1, SMARCC2, MLLT6, CHMP2B, LEMD3, ATXN7L3, SLC6A4, ARHGAP32, PPIP5K1, ATRX, RNF20, GRAMD4, DHX8, MAST3, RPRD2, TRMT5, RNFT2, BIRC6, EEF2K, PABPN1, PRRT3, VPS11, SRSF11, VAMP4, SETDB2, SLC26A6, NUCKS1, CLIP2, RAD9A, FERMT3, TMEM94, NKTR, MAVS, EFTUD2, MACROH2A1, PRR11, SYNJ1, RNF113A, DCAF10, BATF3, NUP214, IL1RAP, FRYL, ZBTB10, KDM5B, MRI1, HNRNPA0, RNF2, ERICH1, PFDN4, SNX29, EIF3G, TBC1D1, NAA15, PELP1, ARFGAP3, LDB2, PDLIM1, FOXK2, ARHGAP35, DTNBP1, SARNP, HDAC9, RPS14, MSH6, RPL13, KANSL1, UBE2E1, NPDC1, MPRIP, HYCC1, ZC3H6, FYRD1, FBXO10, SF3A1, CEP170B, TCF3, CAMKK2, PI4KA, INO80D, GOSR1, KIF2C, CCNYL1, SSR3, KBTBD7, ZKSCAN8, TNS1, MTMR2, SNU13, YAF2, SCAF4, WDR70, KANK1, UBXN4, ARHGEF6, ARHGAP23, INPP5D, CBLL1, EIF2A, PRKD2, NELFA, ZNF618, TIMELESS, KLF16, ZBTB22, ZNF2, NCOR1, ALDOA, FBXO38, TIAM1, TBC1D30, MTFR1L, SVEP1, FNTA, CSNK1D, ZC3H11A, PALM2AKAP2, PAG1, TPR, ZNF830, MYNN, PRP4K, ADSL, TRIM22, CDK13, VIRMA, RB1CC1, RIF1, BNIP3, PDCL, IWS1, WDR59, UNC13B, NFYA, CPNE7, PHF2, CDK14, KMT2D, TASOR2, RBM39, USP43, SETD2, ASAP2, ARFGEF1, CCDC88B, PSMA6, FAF1, TSC1, TPD52, KIAA1671, THOC2, SF3B1, GPAM, CAMK2D, MTFR1, RFFL, LYN, STARD13, STRN4, RABGAP1, MAPK14, BICRA, DIP2B, PAK4, BBLN, TSSC4, MARK3, NAP1L4, SLC16A2, FARP1, CNOT12, ARMCX3, MAP4K1, RHBDF1, USP7, RGS12, COPA, H1-0, NHERF1, ASXL2, MYO9B, CFL2, MTA1, GNL1, ELAVL1, TRIM33, CHAMP1, RBM5, TRA2A, PHF3, SET, ATF7, AAK1, LRRFIP2, UBA1, PNPT1, DKC1, NEDD9, HMGCR, PDS5A, RAD21, ANKRD11, KPNA4, SPEN, STK11, HNRNPF, NFKB1, PAWR, SIPA1, ACD, OCIAD1, MARCKSL1, WRAP53, BCKDK, MAPKBP1, KDM2A, FAM114A2, PTGES3, PAPOLG, GTF2B, SYNE2, PSEN1, H1-5, OGA, SNX27, HMOX2, NMD3, WTAP, GADD45A, ALYREF, ARHGEF18, RBM14, HMBS, LDLRAP1, ARID4A, ASMTL, GPN1, FGD3, CEBPZ, ANKRD27, ELFN2, PGD, CRTC3, ZNF638, ZCRB1, DNAJC2, LMTK2, CTR9, SCAF8, VIPAS39, ARHGAP25, IRF2BP1, CCSAP, ABLIM2, MYO9A, ANKRD17, SIK3, C9orf78, STK4, GIT1, PRKAA1, ELL2, CHTF18, RECQL, PLIN3, DSN1, DENND4C, SCAF1, GIGYF1, TBC1D10B, ZNF704, TRA2B, CTU2, DMAP1, TOMM20, TRIM28, RTN4, DNAJC9, CENPF, SCRIB, MIER1, CNOT3, SCARF1, SMPD4, OTUB1, ATXN2, BZW1, MTMR3, CTDSPL2, LZTS1, VDAC1, ESF1, LYL1, RASGRP3, TMX1, TAGLN2, TBC1D10A, HACD3, FGD2, HDAC1, GRAMD1A, SVIL, ADAR, ACTL6A, NEMF, MBLAC1, SLC9A7, RING1, SPG21, PNKP, RSRC1, BCLAF3, SPN, CSNK1E, DOCK7, SNX2, OSBPL3, KIF21B, TATDN2, PPP3CB, CYTH3, NIN, NEK1, RASA3, CLTC, MCM6, ANKRD28, ZNF22, BRAF, KCNJ2, MS4A1, HDGFL2, ARHGEF3, PIK3R4, MPHOSPH8, SCNM1, U2SURP, GPBP1, ZBTB40, RPL22L1, HMGN1, NCBP1, NOLC1, GANAB, SYNE1, PHF10, RASAL3, PARP9, ABRAXAS1, SLU7, TGOLN2, SGTA, SDAD1, MAX, UBAP2L, SUPT7L, SP4, LUC7L2, NAP1L1, CPSF7, OSBPL7, SIPA1L1, AKAP8, BCL10, CACYBP, SPATA2, MYH10, RREB1, PTPDC1, EIF4ENIF1, DNAJC5, SPRY2, ARHGEF12, BCAS3, ITGB1BP1, API5, UBE4B, PEX19, UTP14A, SLX4, HDAC7, KCNQ5, ZFHX3, RELCH, EXOC7, CCDC51, NSFL1C, RSL1D1, EEF1D, ZHX3, PPM1B, CHLSN, TESK2, KRI1, TRPM2, MAP4, ZFP64, BSN, TFEB, ZBTB11, USP39, ASAP1, SYMPK, XRCC6, CUL4A, STX7, HECW1, RETREG2, HSH2D, ANO6, YWHAQ, SZT2, KIF1C, SNRNP200, HSPBP1, MTMR4, RPS3A, SLC16A1, NCBP2, ARHGAP21, CTNNA1, NSMCE3, KANK3, NCAPD2, PTBP1, TBC1D22A, EML3, RFX7, NPAT, SNRPA1, PPP1R7, SORBS3, PRKAR1B, SPINDOC, PTK2B, RIPOR2, CD22, IQGAP2, LRCH1, PHLPP1, AFAP1L1, NCKAP5L, AGAP2, FAM120B, CLEC16A, PALB2, GTF3C2, DNPH1, TRAM1, CHL1, MTUS2, RBBP6, PIEZO1, LNPEP, SH3BP1, DYNC1I2, PACSIN2, MAPK1, MAPKAPK5, CALU, RGS19, HSD17B7, GTF2F1, CNPY3, ZC3H4, ANKIB1, NFIC, SF3A2, DDX3X, TMEM87A, USP36, TP53BP2, CYSLTR1, CXXC5, MACF1, ALKBH5, AFDN, RAF1, SSBP1, IGF2R, PPP2R5E, PDCD5, CAMSAP1, NGDN, SDE2, CYB5B, ARID5B, PEG10, RBMXL1, RIPOR1, STIM2, NUP153, ZNF784, WDR55, STIP1, ARFGEF2, CBX3, DPP9, UBL7, METTL18, STMN1, TCOF1, VCL, MAP3K1, SUPT5H, GTF2H1, RNF10, RBM15, DENND3, SEC22B, FUBP3, EIF2AK4, PRRC2A, ACLY, LCP1, MEF2D, KIF4A, CAMLG, BAD, RRP1B, RERE, NAT10, PHLDB1, CCDC25, POR, ZFR, FNBP1, SERBP1, TICRR, APIP, TJP2, ZFC3H1, RBM6, ILF3, VRK3, RALGAPA1, STK10, DDX42, RBL1, IREB2, PIK3C2B, BRWD1, TUT7, PIK3R5, CARMIL1, PDCD4, SRRT, PPIG, SRSF7, R3HDM1, DBN1, TBXA2R, NACA, OFD1, TARDBP, MXRA7, CIRBP, PTPN7, TOP3A, MIER2, ZNF84, MAP2K4, ADAM19, PLEKHA1, RPS3, ATG13, CDK16, RBBP7, EFR3A, GMPS, FNBP1L, PAK1, CLIP1, ENO1, HSP90AB1, USP10, TRIM44, PSMG1, MIDEAS, ASH2L, SIRT1, TIAM2, LMNB2, ARGLU1, RAD18, REPS1, IKBKB, AKAP13, CD300A, CAPN15, CASZ1, CBFB, ANKLE2, ERC1, SLC39A6, AKAP9, BTF3, PI4K2A, TFG, ZC3HAV1, ZDHHC5, BMS1, VDAC3, CNOT2, KMT2A, EVI2B, ABCF1, DNTTIP2, STARD9, HNRNPC, KDM1A, FBRSL1, SRSF1, CNTRL, FTH1, ACSS2, MICAL3, PFKP, AEBP2, DAGLB, TBC1D9B, RPS6KA4, SSBP2, UNC5C, CASP3, ZBTB5, SPATS2, PRKAG2, FRY, LRRFIP1, KHSRP, PURB, SNAP23, ZNF608, TBC1D22B, NUFIP2, COG5, EZH2, APTX, FAM133B, CLASRP, KLF3, MLF2, USP9X, KMT2C, RSF1, OPTN, ICE1, MAP3K11, SHCBP1, KLF13, PDIA6, DVL2, CD2AP, USP20, MPHOSPH6, ACIN1, XRCC2, IRAG2, CSTF2T, MEPCE, ZC3H13, PPIP5K2, TAOK3, NFATC2IP, TBC1D2B, OGFR, CCDC9, IKZF1, NCOR2, ATP2A2, CAND1, PTPN1, PAXX, TRAPPC8, DTX3L, CNN3, YTHDC2, GTF2I, MARF1, SENP7, DCK, H1-2, FLI1, POLR3C, TXNDC9, ACACA, USP6NL, ASF1B, DPF2, IGLL1, TNIP1, MYB, PML, LBR, ATP11C, FOXO1, NSF, DDHD1, SNRPE, COPE, VRK2, LDHA, MAP2, ETS1, FAM171A1, ARAP1, CHD7, MED24, MVB12A, FUBP1, CSRP1, NFATC3, URI1, ZNF407, RNPEP, PPM1A, KIAA1614, SRSF6, CDKN1B, SLC12A6, VCPIP1, MBD3, MTMR9, LUC7L, PDE4A, ARHGAP29, TMSB4X, LMNB1, TOP2A, MEF2C, CWC25, BCR, ISCU, MAP1S, PKD2, ANKRD54, EPRS1, NECAP2, EEIG2, SLC26A2, SYNPO, PRKAR2A, DBNL, SQSTM1, MYBBP1A, NDRG1, CARD11, BIN2, CYTIP, PXN, ATF2, ZRSR2, MPLKIP, TMEM201, POLR2C, VTI1A, ADCY6, DYNC1LI1, CHD1, CARHSP1, NMT1, RETREG3, RPL37, MRE11, PUM2, CCNH, SMARCA5, PFKFB2, PWP1, ZFAND5, CACNB2, AHNAK, CBFA2T2, TOM1, PPP2R5C, NFATC1, FBXW9, SMAD2, ABL1, SKA3, PRAG1, EHBP1L1, TUBA1C, PPP1R3E, PARD3, RSRC2, CYLD, PDGFRB, SSBP4, NKAP, SNAPC4, STRIP1, EIF5B, HNRNPU, CEP250, MINPP1, IKZF4, SNRNP70, SUCLA2, SRSF8, PCBP1, PPP2R5D, ACTR8, GPATCH8, EIF4G2, GLCCI1, CCDC186, TPD52L2, HTT, YY1, CECR2, PHF20, NONO, MCM3AP, STARD10, HNRNPAB, SLC66A2, ITCH, TBC1D5, AKAP12, SH3PXD2A, PRKCH, NPM1, SMG5, SUZ12, MICALL1, ZNF652, ZMYM2, ZFP36, RRP8, RPL18A, ZNF592, CHERP, HNRNPA3, INPPL1, VPS51, WDR91, FYN, EHBP1, ACAP2, PHF8, BCORL1, DOCK10, ZNF148, PRKAB1, EVL, CCDC137, SUGT1, DNAJC17, DDX41, ITPR3, ELOA, SENP6, SAMD1, SLC9A1, CDK12, APPL1, CCNY, ZKSCAN3, ARMC10, TOR1AIP1, TBC1D8, RAD54L2, ESS2, COG4, PRKCD, MAFK, MAP3K3, BUD13, ZDHHC18, VAMP3, LRWD1, HSPB1, MRPS16, ZNF362, YPEL5, STX4, ITGA4, SMARCD2, IFT43, RNF216, BEND3, PPM1H, NUP155, SETX, NOPCHAP1, PHKA2, SRGN, WDHD1, PPIL4, LARP1, SNX12, LARP7, LARP1B, KDM5C, CALD1, PSD3, LIMA1, CNPY2, TCF7L2, PCBP2, DCAF8, ANP32B, DOK3, AMOTL1, ZC3HC1, NIBAN3, ARHGAP30, VPS4A, TTF1, WRNIP1, ZEB2, YTHDC1, TSR3, TCEAL3, NIFK, KDM4C, UBE2J1, NOP2, PHACTR4, IL17RA, LGALS3BP, SEC16A, DENND4B, SPTBN1, PACSIN3, INTS10, CREB1, POLR3E, MACO1, NFIX, CAP1, KDM3B, SLC35F6, KMT2E, FADD, MYH9, NCKAP5, SRSF10, SEC62, ANK1, PLEKHO2, LSM14A, MCM3, ZNF518A, EAF2, PIK3R1, LIMD1, SIN3A, EIF4EBP3, TERF2IP, CAMTA1, ZNF593, MECP2, ADD1, ARID1A, MGA, PPP1R10, TUT4, SMARCA4, SF3B2, SH2D3C, ESYT2, KMT2B, LUZP1, SMG1, HNRNPM, THUMPD1, UFD1, LCK, DNMT3A, FAM110A, DBI, RC3H2, RTKN, UFL1, BRPF3, FOXJ3, PER2, SASH3, THRAP3, CSTF3, PPHLN1, CRNKL1, SAP30BP, HIVEP3, SRSF3, NEDD1, UVSSA, MRPS27, AKAP17A, PLEKHG2, MYLK, NSUN5, SLC7A6OS, CASP7, POU2F1, CETN2, LEO1, ORC1, SOWAHD, EMC4, PIAS1, SLBP, CCDC124, BOP1, TOMM22, RUBCN, IFNAR1, ADRM1, NUDT5, PPP3CA, SRP68, OSTM1, TLK2, RRBP1, TPI1, TBC1D14, TBC1D4, CNNM4, GCFC2, PYM1, HDAC2, PUS1, EIF4G1, ZKSCAN1, HLA-B, RBM33, ANKS1A, WNK1, MAP1A, FZD6, AIP, SP1, TXLNA, CHD3, GSE1, MAGED2, TIMM50, ZFP36L2, RPS6KA3, SMC1A, PCGF6, SAMD4A, RPRD1A, CAPZB, STRBP, PCNP, FILIP1L, NBEAL2, BORCS6, EEPD1, HDAC4, SAFB, GNAS, SH3KBP1, AMPD2, SERINC1, APOBEC4, DOT1L, H4C1, FBXO6, KANK2, PREX1, RNF213, PRCC, RAI1, USP42, KCNT1, C2CD5, KPNA3, GAB2, NAPRT, CBLB, YLPM1, CDT1, IQSEC1, CARS1, ZC3H18, STAMBPL1, MDP1, CCDC88A, HMGCS1, SUPT6H, PIAS2, PUM1, GFI1, NUDCD1, HAUS7, PTPN11, BANK1, TBC1D15, ATP8A1, EIF4A3, SEC61B, GRIPAP1, ZNF768, TET2, SUDS3, CASC3, SRRM2, SBF1, HNRNPL, ITGB7, DDX47, CWC27, SUGP2, TMEM11, RPP38, MTA2, BACH2, MATR3, NUCLEOLIN, ARHGAP1, STX6, FAM76B, UIMC1, STK26, EEF1B2, DLGAP4, TFAP4, RBSN, KDM2B, APOBR, NEO1, CCT2, MON1A, TYK2, FNBP4, CSNK1A1, ARHGEF7, ZBTB21, DDX24, TRMT13, PTPRC, RABEP1, THOC3, SLC23A2, DLG1, SLIRP, DDX5, PJA2, EIF3B, RELB, SLC3A2, DSTN, EIF2B5, NADSYN1, UVRAG, RRP12, ANKHD1, MIOS, SFT2D2, HIPK3, TK1, MAP2K2, HEXIM2, WDR20, ARL6IP6, TP53RK, HDGF, KHDC4, CHAF1A, KHDRBS1, TCF4, APC, WDTC1, SLCO2B1, SON, SCAMP3, RPS11, FLNA, RRAS2, KLF10, CHRAC1, IFT54, RBM15B, MSI2, CLASP1, EXOC2, SNAPIN, CEP152, SNRNP35, EP400, SP140L, EIF1AD, FAM53A, RBM22, UBE2O, SNIP1, PGRMC1, LARP4, QSOX2, DDX55, ARID3A, ARHGEF11, SMG9, CACNA1A, ACOX2, ZNF217, ABCC1, TMEM184B, NUBP1, DNAJC30, TNRC18, SHKBP1, VPS26B, SRCAP, PIP5K1A, LEMD2, UBE2E2, WDR26, PGM2L1, ITPKB, IRF2BPL, SAMD4B, SRPK2, GTPBP1, MCM4, DDB2, BCLAF1, PSMA3, ATAT1, CYBRD1, CEMIP2, FOXK1, LASP1, EIF3K, SART3, UBTF, KPNA2, HMGA1, CBL, LMNA, LATS2, UBN2, GRN, TBC1D2, DDX51, HSF1, RAPGEF1, SCAF11, JPH1, VPS13D, RALBP1, PSIP1, RAB3B, DOCK8, GATAD2B, ELMO1, PRRC2C, SUB1, SH3BP5L, BAZ2A, MAP3K20, GAB1, TSFM, GOLIM4, DHX57, PATL1, ATAD3A, PDHA1, CHD1L, SMC3, EIF4G3, ZC3H15, H2AX, LIG1, STAT5B, NBAS, TLE3, PRKCE, TRIM24, TRIP12, NASP, MAP2K3, CDCA7L, CD34, RAPGEF2, ABI1, PRKD3, SRP19, SMC4, PRR12, CCT6A, DYRK1A, HUWE1, CARMIL2, STK11IP, CERT1, TLE4, MYO18A, UNC13D, ARFGAP2, NOC2L, PRR5, EIF6, MAPK9, SND1, PRKDC, ARK2N, GPATCH11, ATP1A1, NCK2, MARK2, PARG, ZNF106, RALY, RLIM, SIPA1L2, ZNF687, RABGEF1, ITPR1, PCIF1, RBM26, TMX2, PGM1, KIF2A, INTS12, DHX30, DNMT1, KLC2, USP24, BTAF1, NCOA5, XRN2, SNX16, INF2, ATF1, SAC3D1, RAB4B, MLLT10, PRKAR1A, GIGYF2, NCOA3, OXR1, RBM7, PHF23, PSMD4, TLE5, ZBTB7A, ITPRID2, PEAK1, CWC22, PLEC, PABIR1, ENSA, FMR1, AFTPH, TANK, PDLIM2, CAPZA2, SEMA4D, CAMKK1, RBM10, ZSWIM8, CWC15, STK39, SARAF, PHF14, LYST, MSL3, RBMX, COPS3, LMBRD1, RGS14, EPB41L2, DDX54, FBXO42, MORF4L2, PLEKHG3, EIF2S2, PECAM1, HECTD1, RTF1, GOLGA3, TASOR, LAT2, HLCS, CENPC, TRAFD1, PKN1, COG7, ING4, TBC1D10C, IFT38, PDAP1, HIGD1A, GOLGA4, DENND4A, KRR1, DOK2, POGZ, CMTM3, YRDC, RPAP2, IGF2BP3, RPS28, VIPR2, CIC, STARD3NL, CEP43, USP47, INTS1, R3HDM2, GGA3, PARN, CDKN2AIP, MAP4K2, RBM8A, HDLBP, ARHGAP18, BABAM1, ILF2, PPP1R9B, STK3, C11orf96, PHIP, ADNP, PTDSS1, IMMT, NEK4, RAMAC, POLR1F, ATP10A, DNTT, CANX, FOXN3, PLXNB2, CASP4, MFF, CEP83, U2AF1, MFAP1, RFC1, HVCN1, DYNC1LI2, CLN6, BCL11A, CHTOP, TMEM245, SNW1, TIMM44, HRH1, ERF, TMC8, NUCB1, CRAMP1, PHACTR2, UTP20, TERF2, RAB12, YEATS2, ATG9A, PPFIA3, TSC2, STAG2, MORC2, DYNC1H1, EDF1, PPP1R18, PPP6R3, UBASH3B, PCNA, NOB1, KDM4A, PACSIN1, FKBP4, HNRNPA1, SCAMP2, ZRANB1, PARP1, UBR5, RCC2, CXXC1, RYBP, SETD5, HLA-C, MIF4GD, FAM53B, ZBTB44, LATS1, PRPF40A, POLDIP3, PNPLA2, MEF2A, BBX, PCF11, TGS1, TAF6, DDA1, RBM4, DARS1, TMEM179B, EPC2, DAXX, UBQLN1, L3MBTL3, JMJD1C, CDS2, NSUN2, SURF6, FRMD4B, USP16, SRRM1, ZNF141, PCYT1A, DDX17, TLK1, NAGK, LUC7L3, BYSL, GPS1, MTDH, MAP3K2, HSP90AA1, TMEM106A, PRPSAP2, TNRC6B, SLAIN2, CPNE1, DEPDC5, ARAF, PAF1, POP5, GGA2, WBP4, PPM1G, ARHGEF5, C14orf93, PUF60, ARHGEF1, MSH3, MCMBP, HCFC1, SH3TC1, APBB1IP, PTEN, VAPA, BOD1L1, FHL3, OTUD4, ZFYVE26, NCOA2, SLC19A1, LDLR, YBX3, SPCS2, ELL, UTP18, EPS8, TOE1, NKD2, KXD1, PIKFYVE, MINK1, PHC2, TCP1, YBX1, XPO5, RCOR1, IBTK, ARID4B, TXNRD3, EBAG9, ARHGAP17, NCAPG, ZCCHC17, CHM, ESYT1, KCTD12, PPP1R15B, KMT5B, BAZ2B, PRR5L, GHDC, SREK1, FHOD1, DDX20, FUS, CD19, LTV1, CASKIN2, FBXO41, CGN, KBTBD11, CFAP97, TP53, PBRM1, PAK2, CDK17, SKIC2, LYSMD2, LIG3, KDM3A, RBL2, RANBP1, DUT, CDK9, LBH, ATP5F1A, FCMR, SNRNP27, CEP170, SLC38A1, NMT2, DGUOK, GBF1, DIDO1, PSMB10, MTMR12, SLC4A7, TEC, S100A13, TRAPPC12, DPH2, PSMA5, CDCA3, SYNPO2, SNRK, PHF12, HIRIP3, RANBP2, BLOC1S3, HERC1, SHANK3, ZNF318, RPLP1, EI24, TRRAP, HMGN3, IGF2BP2, POU2AF1, ATP5IF1, UHRF2, GTF3C1, KRIT1, TRAPPC14, ANAPC2, SUN2, HCLS1, ULK1, TERF1, NAV1, NUP98, ARHGEF40, SPRED2, BAZ1B, FLII, MED14, CRK, TUBA1B, PEX1, DDX3Y, CHEK1, POLM, PIK3AP1, PRRC2B, ZNF641, PAGR1, XRCC4, CDK11A, YWHAZ, AKAP1, TWF2, PPP4R1, ABL2, HERC2, MAFF, SUPT16H, ZNF654, N4BP1, RPL34, CBX2, BCAR3, RAVER1, RECQL5, TMPO, GINS2, PCYT2, FIP1L1, HMCES, RICTOR, LIX1L, PA2G4, PLCL2, RMI1, TAOK1, SECISBP2L, AHSG, ERBIN, TRMT1, KIF13B, RBM17, ZMYM6, SF1, KAT6A, VPS26A, SLTM, CBX4, MAML1, KTN1, EIF4B, STRN, LPIN1, SMC5, ARRB1, FBXO4, ALG3, PI4KB, EZR, SLK, PANK2, TMF1, ADAM17, EIF3J, SYTL3, LRBA, RNF139, PTPN9, CLN3, STAT1, PGAM5, VPS50, RMDN3, PGAM1, SSB, MYEF2, AVL9, FGD6, PRPF3, TFIP11, RO60, ZBTB8A, PPP1R13L, MYCBP2, UBR4, AKNA, OSBPL5, OBI1, GTF3C3, CPSF4, FBH1, KANSL2, NFRKB, OSBP, CXCR3, PTMA, WIPF1, PPFIA1, LAS1L, CSK, AKAP8L, CAAP1, AUTS2, RBMX2, DENR, HNRNPD, H1-10, EPB41, GRB10, RNASEH2A, CCDC106, ARPP19, PRPF38B, PKM, SRP72, PLCG1, ZRANB2, PHF20L1, PTPRA, NBN, FANCD2, TOP2B, EDC3, RBM25, DEK, APRT, SGPP1, ARPP21, PACS1, ZNF831, DOCK2, TSG101, TMEM237, TEX2, SRSF4, DCP1B, MAPK8IP3, SUMO1, CGGBP1, WDR74, MVD, KAT5, HYCC2, SH3BP5, PRKRA, CD74, SLC9A8, PLEKHO1, MED1, TCF12, MAP4K4, LDB1, RPTOR, ANKRD12, CROCC, RNF123
Column: ao1c03936_si_001.xlsx-Phosphopeptide_analysis-Unnamed_2
Caption: ao1c03936_si_001.xlsx

Genes (9): TBCB, DBN1, PPP1R12A, MAP4, CLIP2, MYO9B, KANK2, ARHGAP25, DYNC1LI1
Column: ao1c03936.nxml--gene_name
Caption: Prediction of kinase-substrate relationships are shown in **Table 2**  PHOXTRACK Analysis of Significant Phosphopeptides Differentially Regulated in VCR-Treated (100 nM, 12 h) Versus Vehicle (0.1% DMSO) G1 phase ALL CellsaDNA-PKJNK2ATRATMPLK3PRKDCJNK1MAPK14GSK-3βCSNK2A2ERK1CDK2LYNMAPK1SRCMAPK3ABLABL1LCKEGFRMETINSR

Genes (18): CSNK2A2, MAPK14, ATR, EGFR, CDK2, MET, MAPK8, ATM, LCK, MAPK3, INSR, PRKDC, MAPK1, SRC, PLK3, LYN, MAPK9, ABL1
Column: ao1c03936.nxml--kinase

Paper: PMC8482483
